Paper: PMC5011741
Gene lists read by software from the paper's tables and supplementary files (Rummagene). Names were converted to human gene symbols, whatever the organism studied; row order is not kept.

Column: srep32731.nxml--mRNAs
Caption: were found differentially co-expressed with three mRNAs (TOX4, ALG14, and C12orf32) in our data (**Table 4**)  Significant results for known breast cancer-related lncRNAs in our dataFDR adjusted P valueALG14TOX4C12orf32—
Genes (6): ACSM5, AIFM2, CETN1, CETN2, KIN, TMEM41A

Column: srep32731.nxml--mRNA_ID
Genes (5): CETN2, EPPK1, FAM89A, ST6GALNAC3, ST6GALNAC6

Column: srep32731-s2.xls-Supplementary_Table_S6-mRNA_ID
Caption: Supplementary Tables
Genes (167): ABI1, AIDA, ALG10B, ALG14, AMER1, ARGFX, ARMC1, ASAP3, ATCAY, ATG9A, B3GLCT, BLOC1S1, CAT, CC2D2B, CCDC142, CCDC88A, CCSER2, CD99L2, CDH1, CETN1, CETN2, CGN, CHCHD5, CHMP2B, CHRNA9, CHRNB1, CHST6, CHTF8, CLPB, CNOT10, COA1, COPB1, CYP1A2, DACT3, DAND5, DDA1, DDX19A, DEDD, DESI2, DHFR, DNAJA1, DNAL1, DPH1, DYDC1, EPPK1, ERBB3, ESRP1, FABP7, FAF2, FAM89A, FHIP1A, GGA2, GJA9, GKAP1, GLCE, GLOD5, GOLGA8F, GPBP1, GRHL2, GTF3A, HNF1A, HOGA1, IL40, ITGA10, KIN, KLHDC10, KRT19, LIN28A, LPO, LRRC2, LRRC57, LRTOMT, LSM12, MAEL, MAGEA2, MAGEA3, MAP1LC3C, MAP2K7, MECOM, MINDY2, MOB4, MOG, MORF4L1, MS4A10, MTDH, MTFMT, MTRFR, MYLK3, NEMP1, NLRP12, NRBF2, NSD1, NXF2, OGA, ORAI2, PAIP2, PCDH9, PCYT1A, PDE4C, PDE6A, PDE8A, PIN4, POLR3F, PRELID3B, PRP4K, PRR23C, PRR27, PYROXD1, QPCTL, RAB4B, RAB5IF, RHNO1, RSPH14, S1PR2, SCIMP, SEC14L4, SECISBP2, SENP2, SKA1, SLC15A1, SLC27A3, SLC28A2, SLC35G2, SLC5A5, SMC2, SPDYA, SPMIP5, SRSF3, ST3GAL3, ST6GALNAC3, ST6GALNAC6, SYNPO2L, TBXA2R, TFE3, TINCR, TIPE1, TJP3, TMCC1, TMEM135, TMEM143, TMEM236, TMEM256, TMEM41A, TMEM50A, TMEM86A, TMUB2, TOX4, TPD52L2, TPMT, TRAPPC6B, TRIM41, TRIP10, TRMT61B, TSPAN10, TUG1, USE1, VAMP7, VAPB, VSIG1, VWA5B1, YAE1, ZBTB8A, ZFP42, ZFP62, ZNF345, ZNHIT6, ZP2

Column: srep32731-s2.xls-Supplementary_Table_S8-mRNA
Caption: Supplementary Tables
Genes (174): ABLIM3, ABO, ACO1, ACSM5, ACVR1C, ADGRF5, ADGRL4, ADIPOQ, AGPAT2, AIFM2, ANKRD13C, AQP7, ARMCX3, ASB6, ATRX, BCAP29, C14orf180, C9orf85, CA12, CAPN2, CASZ1, CAT, CAV1, CD302, CD34, CD36, CDH5, CDK5RAP3, CEP350, CERS6, CGGBP1, CIDEA, CLDN11, COL25A1, CYYR1, DHRS13, DMXL1, DNAJC13, DPH1, DPH3, DPY19L2, DSEL, EIF2AK3, ELF3, EPB41L2, FABP4, FABP5, FERMT2, FLT1, FMO2, FXYD1, G0S2, GCSAM, GIPC2, GLDN, GLYAT, GNG2, GPAM, GPR146, GPR157, GPX3, GRK5, GTF2A1, GYG2, HECTD1, HEPACAM, HIPK3, HSDL2, HYOU1, ILRUN, ITGB1, ITIH5, ITSN1, KDR, KLHL31, KPNA4, KRT8, LAMA4, LAMP2, LAPTM4B, LEP, LIPE, LPL, LRBA, MAL2, MAZ, MMP12, MTHFD1, MTPN, MYCT1, MYL9, NPR1, NRP1, OSBPL11, OVCH2, PCDH18, PCK1, PCOLCE2, PDCD6IP, PDE2A, PDE4DIP, PDZK1, PFKFB1, PIK3CA, PJA2, PLEKHA6, PLIN4, PNN, PNRC2, POTEB, POTEG, POTEM, PRSS23, PRSS8, PUS1, PYGM, RABEP2, RBMS3, RECQL4, REP15, RHNO1, ROBO4, RTN4, SAA1, SAR1A, SCD, SEC11A, SEPTIN4, SERINC1, SIK2, SLC12A8, SLC13A2, SLC16A7, SLC19A3, SLC35G2, SLC7A14, SLIT3, SMAD5, SMIM3, SMYD4, SNRK, SNX10, SPARCL1, STAG1, STRC, STX12, STX7, SV2B, SVEP1, SYNE3, TBC1D17, TMEM37, TNPO1, TNS1, TP53INP1, TUBA1C, TUBB6, TYW3, UBASH3A, UBR1, UBR3, UGP2, USP16, USP24, USP34, VAMP3, VCAN, VENTX, VIM, ZBTB37, ZHX1, ZNF148, ZNF713, ZYG11B

Column: srep32731-s2.xls-Supplementary_Table_S12-mRNA
Caption: Supplementary Tables
Genes (86): ABLIM3, ABO, ACO1, ACSM5, ACVR1C, ADGRF5, ADGRL4, ADIPOQ, AGPAT2, AIFM2, AQP7, C14orf180, CA12, CASZ1, CAT, CAV1, CD34, CD36, CDH5, CERS6, CIDEA, COL25A1, DSEL, ELF3, EPB41L2, FABP4, FLT1, FMO2, FXYD1, G0S2, GCSAM, GIPC2, GLDN, GLYAT, GPAM, GPR146, GPX3, GRK5, GYG2, HEPACAM, HYOU1, ITIH5, ITSN1, KDR, KLHL31, KRT8, LAMA4, LAPTM4B, LEP, LIPE, LPL, MAL2, MAZ, MMP12, MYCT1, MYL9, NPR1, PCK1, PCOLCE2, PDE2A, PDZK1, PFKFB1, PLEKHA6, PLIN4, POTEB, POTEG, POTEM, PRSS8, PYGM, RBMS3, RECQL4, ROBO4, SAA1, SIK2, SLC16A7, SLC19A3, SLC35G2, SMIM3, SV2B, SVEP1, SYNE3, TMEM37, TNS1, TUBA1C, UGP2, VIM
